Paper: PMC9961653
Source: Rummagene, which extracts columns of genes from supplementary tables. Genes are given as human symbols even where the study used another organism, and not in the table's order.

Column: pharmaceuticals-16-00246.nxml--Target
Caption: therapeutic targets and medications that are associated with neuroimmune interactions for skin inflammatory disorders (**Table 2**)  Emerging therapeutic agents associated with neuroimmune interactionsNK-1RTrkAKOR/MORTRPV1IL-13IL-33TSLPIL-4RαIL-31RA
Genes (5): IL13 IL31RA TACR1 TRPV1 TSLP
